Paper: PMC6101192
Gene lists read by software from the paper's tables and supplementary files (Rummagene). Names were converted to human gene symbols, whatever the organism studied; row order is not kept.

Column: v1.xml-Table_15_8_1-Gene_name
Genes (6): ENO1, RPL11, ACTRT2, VPS37C, NOL9, PRR21
